Paper: PMC7124986
Gene lists read by software from the paper's tables and supplementary files (Rummagene). Names were converted to human gene symbols, whatever the organism studied; row order is not kept.

Column: v1.xml-Table_2-Unnamed_0
Genes (10): ALPG, CPN1, GNAT2, IRX2, MATCAP2, NBN, RBM20, ST3GAL4, TNS1, ZNF135
